Source: Rummagene, which extracts columns of genes from supplementary tables. Genes are given as human symbols even where the study used another organism, and not in the table's order.

Genes (1859): LAMTOR3, VMA22, RPL12, POLR3H, PPP4C, SPDL1, ALG2, VPS33A, ANAPC11, INO80B, RBM48, PC, RPL5, MRPL55, SLC39A7, ISY1, BRD4, PSMD13, RAD9A, KIF23, NBAS, PRPF8, RPS15, PLRG1, BCCIP, GTF3C1, RPL9, KRT86, DPY19L2, POLR2C, IMP4, PKMYT1, RPLP0, DNAJC9, DDX27, HNRNPU, POU5F1B, SPCS3, TRPM7, CLASRP, DNAJC11, SNAPC1, TRAPPC1, JAZF1, BMS1, ZNHIT2, DTL, RPS18, ALG14, RTF1, PRC1, TBCB, TANGO6, AATF, RSL1D1, PSMC1, DNM1L, MED9, TELO2, COA7, LSM5, TFIP11, HJURP, WDHD1, TGS1, MED18, NFRKB, RPL3, EIF3L, GNB1L, SLC16A5, FAM229A, NUP62, GPN2, NOP2, VPS37A, TLK2, PPAT, RNPS1, EMC4, PSMD6, TUBG2, USP5, SPRTN, RPL22, AFG2B, ZNF468, XRN2, POP7, WDR70, CDK7, RABL2A, BORA, CDK2, ZC3H3, XPO5, IPO7, PSMD2, EEF1G, STX18, ANAPC1, PRKRIP1, NHLRC2, SNAPC2, PSMD14, UBAP1, SRFBP1, LTV1, EIF6, SCG5, SUPT4H1, EMC1, AFG3L2, EIF5, EIF4A3, UBE2I, SNRPB, ZNF141, VCP, PSMC4, PPP1R10, EIF4E, KTI12, CYCS, SPAG5, EIF4G1, MNAT1, OSTC, GPR61, SCAP, U2AF2, DNM2, TSFM, URB2, U2SURP, ILF2, INCENP, ZNHIT3, RNGTT, PTTG1, RPS5, NPLOC4, DPH3, TUBGCP4, MED6, CCDC174, THAP11, COX7C, FPGS, SNIP1, CDC37, TOMM22, TRAPPC5, MSTO1, EIF3H, RPL37A, GNL3, RPLP1, LILRA6, GTF2B, RPS13, GFM1, SGF29, MBTPS1, RPL23A, NUP160, CACTIN, AGAP5, COPS8, RINT1, HMGN2, SNRNP40, CIAO1, CCDC59, TARDBP, CCT7, COQ4, MED27, HSF1, TRRAP, ACTR3, PTPN23, ACTR1A, RPSA, CD8B, RASA4, NISCH, USP8, POLR1G, TNNT2, INTS4, SRSF7, PSMC5, DDX23, EFL1, CHMP3, MPHOSPH10, ELP3, NUP205, YPEL1, IMPDH2, SRSF1, RRM1, RPA2, PSMB3, TRNT1, POLR1C, RPS24, TLCD1, MRPL19, RPS28, CNIH4, SUPT5H, INTS5, RTEL1, URB1, PCBP2, RPS9, UQCRQ, INTS6, SHQ1, ELP2, CLSPN, YBX1, MRPL35, RPL31, NUP153, SRBD1, ATXN10, CFL1, CEP192, PPP1R7, POLD1, UBR4, SRSF11, AQR, DNMT1, GSDMA, PRKRA, COPS3, EIF3J, COX17, RPAP3, PSMD3, SAP18, DNTTIP2, THOC5, PRPF38A, EIF3F, RPL10, EIF1AX, SF3B4, UBTF, COPS4, ARGLU1, SPATA31A6, METAP1, RTTN, HAUS3, RIOK2, LETM1, SMC5, ATP6V1B2, PPP4R2, SLC9B1, PTPN11, MASTL, SNRPD3, GTF2H3, PELP1, GTF2E2, PI4KA, PWP1, C19orf53, SCFD1, ZWINT, FNTB, CDC40, EXOSC8, ERH, ARIH1, SUPT16H, AAMP, FARSB, TRMT112, SAMM50, PDAP1, HMGCS1, LSM7, SNAPC4, CNOT3, EXOSC4, DAP3, ATL2, UXT, TTF2, SLU7, WDR77, MRPL58, LCE3A, DENR, DHX36, CHCHD1, PSMB4, NUS1, YEATS4, RAC1, PARS2, RPL19, RFC3, NUBP1, VPS35, TIMELESS, ZNF407, ADAM11, GAK, UBE2D3, KIAA1143, PIK3C3, MRPL27, HSCB, PCID2, NFATC2IP, CDC27, MED21, RUVBL2, RSRC2, RPL8, RPP14, SEC13, RPL36A, BRCA1, POLR2G, VBP1, ZNF780B, CWF19L2, CPSF4, DOHH, EXOSC1, ADSL, EWSR1, WTAP, LST1, XRN1, CDK9, RCL1, MVK, FBLIM1, CRKL, KIF20A, POTEI, ALG13, ERCC2, SNAPC5, HGS, MED4, AFG2A, ORC6, RAN, ERCC3, MRPL50, NDUFA11, CSNK2B, PKM, RPP40, TFB2M, SVBP, SUPV3L1, NSMCE1, IFNL2, ZBTB11, USP10, NAA15, ANKLE2, RPL11, CDCA8, RPL23, EEF1A1, KANSL2, THG1L, PPIAL4G, BNIP1, PPIL1, AKIRIN2, SKP1, PPP1R15B, SDE2, DHX15, DDX54, GPN3, ALG11, MTG2, MT1E, GAPDH, PRPF38B, GPS1, THOC2, GEMIN7, NAF1, COA5, HAMP, KCMF1, TUT1, SCYL1, NDUFV1, RBBP6, NCBP2, MED11, BUB1B, ACLY, TRMT10C, CTR9, SEC63, AP2M1, CPSF6, EXOC8, HYOU1, ABCF1, DNAJA1, MST1, NAA35, ZCRB1, SPDYE1, NOL7, SNRPG, NUDC, DHX8, LENG8, SEC61B, MRPS35, DDX24, VPS28, HIRA, SAE1, INTS2, NOL10, CDCA5, NOPCHAP1, NUCLEOLIN, RPA1, MCM6, EIF2S2, UBA2, SMC6, ELL, UBB, KLC2, SUMO2, TPR, SF1, SNRPA1, UTP18, ATP6V1C1, CCT2, PFDN5, ZNF335, NOC3L, PGAM1, POLD3, METAP2, FNBP4, TNPO3, SMARCB1, MRPS6, MRPS2, PSMA2, BIRC5, PRPF39, MED29, OXA1L, CCDC107, HSPA8, ZNF559, SEH1L, NMT1, CHERP, CCNK, PPP1R2, EMC7, UBR5, LUC7L3, SLC25A5, HEATR1, NUP88, UBQLN4, SMC2, CCNH, SMARCE1, FBXO5, ZPR1, VPS54, ELP4, NOC4L, EEF2, HAUS7, KAT5, NDUFAF8, GSPT1, SNRPF, PCYT1A, PPIL2, POLR2H, COX6B1, LENG1, PTPA, RBBP4, RPL27A, CADM4, GTF3C3, MYBBP1A, TAMM41, SKP2, ACTR6, PDCD7, FCF1, ALYREF, BARD1, GTF2F1, MAT2A, TBL3, GTF2E1, UBL5, SCNM1, COX7B, UTP15, RPL32, RPTOR, NOL9, OPA1, HS6ST1, CENPM, ZNF730, ANAPC10, RPAP1, SPTLC1, RPA3, MCM4, ACTR10, RCOR1, CELSR2, RAD51D, AURKAIP1, SARNP, RRN3, SENP6, AURKB, PAFAH1B1, EXOSC9, CENPL, VMP1, SRRM1, COPB2, PFDN1, DMAP1, NDUFC2, UQCRFS1, PYM1, RPL24, POLE2, ISG20L2, PRCC, MRPL34, TCF7, MCM3AP, POP5, DHX9, SACM1L, COG6, KLHL11, PPY, PAK1IP1, POLR2F, MED12, VHL, SF3A3, NAA20, MMS19, WAC, UNC50, WDR55, MAX, PMPCA, LCE1A, GBF1, PPP1CA, TRAIP, RPF2, RPP38, PSMC3, PRPF40A, METTL3, RAD17, RPL28, TAF1B, GTF2H1, WDR25, ARPC4, ARL2, RHEB, MLST8, AHCTF1, POLR3B, WDR33, EHMT2, NRDE2, MKRN1, BCAS2, CINP, RFC5, FAM32A, SKIC8, USP17L5, BUD13, PTMA, SRSF2, RNF8, CDC45, UQCRC1, DCTN1, RBM14, SNU13, CTNNBL1, MAGOH, E4F1, DDX20, VMA12, SRP68, USP18, RNMT, TAF10, UBE2L3, USP39, WDR46, EIF4G2, PLK1, CSNK1A1, PPP1R8, TADA2A, PSMA1, SRF, AIRIM, NSUN4, RPL38, MRPL49, MCM10, INHBE, POLR1H, COPB1, PMF1, PIK3R4, RPN1, SRSF10, COPS5, NDUFS8, VARS2, EXOC3, ATP6V0D1, HRK, EIF4B, RNF40, RPS4X, PSMG3, ETF1, PSMB2, ZMAT2, SRP72, MCM7, MRPS23, RANBP2, MARS2, TMEM183A, PAF1, SPC25, RBM42, DDX21, PYROXD1, MAD2L2, NAPG, CMTR1, NCAPH2, PSMB6, BANF1, NOM1, POP1, TARS2, FDPS, RPL6, ZNF574, FNTA, PSMC2, TTF1, PDCD11, NUFIP1, LIN52, TXN, NDC80, HOXC10, NCBP1, CHAF1A, CNOT1, PSMG4, MRPL45, MRPL53, PRIM1, SLC25A3, CDT1, WDR83, USP9X, NDUFAB1, ATP6V0B, WDR7, GABPB1, CTU2, MRPL32, UPF2, RPS21, PHB2, BOP1, RPL14, GTF3C2, PELO, MED20, ABT1, MCM3, SNRPD1, TSR1, UTP23, RNF113A, SRP54, SETD1A, TOP2A, ORC5, EXOC5, BRCA2, GFPT1, NOL6, SMG5, NVL, BUD31, CDC42SE1, RPL35, CDC20, DUT, NUP43, TUBB, CIT, TSEN2, ZNF830, PHF5A, INTS1, FARSA, ZNF492, SRSF3, GLRX5, GINS3, PREB, PRELID3B, SNUPN, DNAJC8, DHX33, ATP6V1H, RPL36, POLR1B, XRCC3, PCF11, CXCL2, CCDC43, BCLAF1, PPP1R14B, MBTPS2, PHAX, MTOR, MED26, ABCB7, UTP20, TIPIN, SNRNP25, EIF3I, STAT5A, TFAM, USP36, TMEM258, PSMB5, CENPI, RPE, PFDN2, PRDM10, DHX16, SUGP1, YJEFN3, CTU1, SOD2, EIF2B4, TAF2, GRB2, SNRNP27, PGGT1B, KNL1, RPL7L1, EIF4A1, DDX11, PGS1, SF3B5, RNPC3, DDN, CEP131, RPS7, CCNB1, SGO1, DPF2, RPL13, TRA2B, MCRS1, ATP23, TUBG1, ZCCHC9, ZBTB35, POLE, PSMD8, MTPAP, CENPC, NOL12, RPS19, SF3B2, RMP64, GRWD1, OTOP1, MIS12, IPO13, PPRC1, GNL2, MAGEA6, OIP5, RPL36AL, TRAPPC11, PPIE, WBP1, TACC3, DTYMK, BRIX1, AQP7, COG2, NUP54, PEF1, MRPS10, NFYB, DDX18, SF3A1, RPS14, TOPBP1, PRPF3, CTDP1, MRPL36, SPOUT1, DCTN4, POLRMT, SSB, SFPQ, ZRANB2, SBNO1, TBCD, GTF2A1, RACGAP1, NFS1, VPS72, XRCC5, FXN, RPL21, KDM8, NUDT21, NRF1, SCD, VPS25, GEMIN4, VPS13D, INTS3, MAK16, PDPK1, YEATS2, DCTN5, SASS6, SSRP1, RBMX2, ALG1, MRPL43, REV3L, CDC73, CDC16, DHFR, NIP7, POLD2, PRAMEF18, TBP, NLE1, NDUFA13, RPL17, THOC1, CDIPT, CHAF1B, ICE1, EIF2B2, PSMD1, DAD1, CCT3, CHD4, DROSHA, NUP93, PDCD5, LCE1E, TOX4, MED31, RRP9, URI1, CLNS1A, PPP6C, YJU2B, BUB3, COX5A, SON, IPO9, MRPL24, TIMM9, TMED2, CHMP5, GGPS1, CEP97, MRPS34, TIMM22, SF3B1, TAF6, GCN1, WDR43, FAAP100, PSMB7, TEFM, RPS6, SPRR2G, ANAPC15, NKAP, ATRIP, EIF1, YY1, OSGEP, CTAGE9, TSEN34, ANLN, CACNB3, ZNF207, TSR2, ELP5, CHTF8, EIF2S3, RBM17, INS, TUBA3D, DBF4, MRPS24, GTF2H2, TCERG1, NUP155, LSM11, DYNLL1, NPM1, EIF2B1, WDR75, AHCY, HINFP, SART3, MRPL18, TUBGCP2, PSMD4, RPAIN, AURKA, EMC3, MRPS11, RPS11, POLR1E, ACO2, RAD21, WDR5, ANAPC4, NOB1, SNAPIN, DDX6, NUP50, SSU72, RPS12, MFAP1, IFNA21, CUL1, ESF1, BUB1, GFER, ZNHIT1, HNRNPK, SAP130, GUK1, TRAPPC8, PA2G4, DDX56, EXOC1, COX11, MED8, PABPC1, MT1A, ANAPC5, ANAPC2, HAPLN2, TTC1, TAF1, MCM2, NCAPD2, RPL27, NACA, MRPL12, STRAP, NSL1, LRRC37A3, RPL30, PNISR, SPC24, MRPS27, RPL7, SNRNP35, TONSL, GINS1, COG4, CSTF3, LONP1, TEX10, DYNC1H1, SF3B3, DHX37, SMG1, UBE2C, TCP1, NDUFA2, SAP30BP, NBPF3, WDR3, WDR74, RRP15, PLA2G10, SMG7, KPNB1, COX6A1, MED30, ECT2, NUP58, DNAJC17, RFC4, DCTN2, SUPT6H, DDX51, SNW1, XRCC6, EXOSC10, GEMIN8, EAPP, MAD2L1, RABGGTA, MRPL4, DDX1, PTPMT1, NUP35, NELFCD, CDC25A, IFITM3, PPP1R11, EIF3D, SIN3A, RPS15A, SMR3B, METTL14, SKA1, PWP2, DSN1, BAP1, CCT6A, CAPZB, TRAPPC4, PPP2R1A, FBL, GNL3L, RPS29, HDAC3, CLTC, PNPT1, CTCF, LCE2B, NDOR1, NOL8, SLC25A10, MIS18BP1, CYC1, ZNHIT6, KIF11, RPS10, POLR3E, UTP6, MCL1, PRPF6, NOP16, DIMT1, UBA3, MRPS18B, ORC3, SMARCA5, SSBP3, NOC2L, CCNA2, VTI1B, PSME1, NUDCD3, CIAPIN1, VPS16, UBC, TP53RK, ACTG1, SS18L2, DDX47, DDB1, KDM2A, DDOST, SNRPD2, CLEC18C, NGDN, CLP1, XAB2, CHMP7, YARS2, LSM2, PSMG2, WDR1, MFN2, PHB1, ZC3H18, CCDC137, RBM22, ISCA2, LRPPRC, NOP10, UBA5, TTK, HAP1, CENPT, LSM3, LAMTOR4, PSMA7, TIMM23, GTF3C5, PGD, FDXR, HSPE1, RFC1, ARPC3, CDK12, VPS51, TAF12, CPSF1, MRPL10, CHCHD2, USP37, IPO11, ATP6V1G1, FAAP20, DICER1, COG8, GTF3A, RPP30, NDUFB4, CCNL1, COASY, CHEK1, EIF3E, HNRNPH1, MTBP, KRR1, RPLP2, CHTOP, FIP1L1, MED28, TOP3A, KIN, LSG1, HAUS6, URM1, RPL18A, ATP6V1A, USP7, POGZ, GTF3C4, ISCU, PPIL4, POLA1, KANSL1, DDX41, UTP4, TAF1A, MIS18A, TIMM44, DDX42, DYNC1I2, FOXD4, SERBP1, NOL11, DDX10, TTC27, RBM19, RBBP5, SART1, SRP14, GTF2A2, RBMXL1, EXOC2, RAD51, PES1, RNF123, CUL3, SMAGP, RPN2, MRPL21, CWC22, RAB1B, PRRC2A, MVD, IK, METTL17, NCAPG2, KRABD5, JMJD6, NSF, SRPRB, UROD, CRNKL1, DBR1, EBNA1BP2, ELP6, ORC1, TUBGCP5, DUXA, ARPC2, HSPD1, SMNDC1, SOD1, WDR36, RHOQ, RPS3, MZT1, EFTUD2, TPT1, NPAT, TUBA1C, TSEN54, METTL16, CRLS1, YRDC, TAF1D, MRPS7, GJA3, SNF8, NEDD1, PRPF4, EP400, SKA2, POLR2D, TBCA, ILF3, VPS18, ING3, HCFC1, RNF20, TPI1, C1QBP, SNRNP70, EIF5A, UBE2Z, TUBGCP3, HIGD2A, SLC7A6OS, MRPS18A, THOC3, NUMA1, MRPS12, PRPF31, MEAF6, UBA52, MED22, METTL1, PAM16, COG3, CPSF3, CENPA, PABPN1, PSMA3, PSMA6, SPRYD4, AK6, GTPBP4, SMC3, TMA7, DHDDS, RPL35A, MRPL37, QRSL1, BCL2L1, GRPEL1, EIF3B, TAF5, SRP9, CSE1L, NDUFB10, CCT4, COG1, C9orf78, ZFC3H1, RPAP2, NDUFB7, EIF1AD, BYSL, ORC4, NOP14, RSL24D1, CEBPZ, COQ2, CXXC1, DHX38, GEMIN6, PGAM4, HAUS1, DHPS, AGAP6, ATP1A1, NDUFA8, TINF2, GTF2H2C, NSMCE3, RPS20, SBDS, SURF6, CWC25, KRT8, DDX5, SDHAF2, NDUFB3, AARS2, KIF14, PAXBP1, LCE5A, ECD, COPS2, RAE1, COPS6, PNKP, HAUS8, FECH, MRPL14, THAP1, SKA3, ATR, NSA2, RPS27A, MRPS14, NAPA, NUF2, UBE2N, TAF1C, ATP6V0C, NELFE, DNAAF10, RANGAP1, PRPF19, ESPL1, UTP11, KIF18A, SNRNP48, SOWAHC, NFKBIE, ARCN1, RPL10A, CNN2, CCT5, TERF1, ZNF593, TRIM37, ATP2A2, VDAC1, MRPS21, PTCD3, RBMX, OLFML3, CCND1, BRF1, ATP6AP2, SDHD, TPRKB, COPZ1, DCLRE1B, SPCS2, CCAR1, RBM39, NEDD8, MRPL16, RRP1, PLK4, GON4L, GGTLC1, TTC4, NIFK, GOT2, DPAGT1, MLX, ACTR8, TSPYL5, RPL13A, BRD8, RCC1L, DDX59, DRAP1, OSBP, NHP2, ALDOA, CKAP5, UBA1, PPA1, OGT, DDX49, TXNL4B, TOMM20, THOC6, TUBGCP6, HUWE1, CDC23, NDUFS2, MANF, DDX52, ACTR2, MRPL39, SMG6, SDAD1, C18orf21, RCC1, RPL18, RPF1, INO80, INTS8, RPS16, ELAC2, NOP58, MRPL41, CDC42, RPS25, ZNF687, SMG8, MRPS25, UPF1, PSMD7, TICRR, DNLZ, RFT1, CPSF2, DDX3X, CDC123, NPIPA5, TLN1, PPP2R3C, POM121C, BAK1, VPS41, LSM6, STX5, CENPN, RBM25, UBE2M, PCNA, WEE1, HAUS5, IARS2, EIF3G, ACIN1, ROMO1, TFDP1, RPL34, RRP12, RFC2, SEC61G, TTI1, CHMP2A, SLC39A10, ABCE1, NDUFB9, MED17, RELA, MBTD1, DDX39B, PNN, ATF4, COX5B, PPP1R12A, NOLC1, GLE1, HNRNPC, BACC1, ATP6V1E1, RPL26, PRPF18, USE1, NUP133, PFDN6, MED7, TAF8, NMD3, TIMM8A, PFN1, BPTF, INTS12, DYNLRB1, CAP1, SLC35B1, KMT5A, NUP98, MRPS16, NUP214, HYPK, SUGT1, HMGA1, SYMPK, WDR18, CTPS1, ACTB, ADAT3, PRAC1, CTDNEP1, RNF168, SLBP, COPE, NAA10, DGCR8, PSMB1, GPKOW, NME2, PGK1, LRR1, NELFA, SUDS3, EEF2KMT, COPA, AP2S1, MAP1LC3B, NFYC, MED14, RABGGTB, LSM10, SLC4A5, MED1, POTEG, ZNF85, TRIAP1, RPS2, NDC1, NCAPD3, RIOK1, MCMBP, SRPRA, BANP, INTS7, EIF2B3, CENPW, SMC4, TBCC, VPS52, CRIPTO, PHF12, WNK1, KAT8, POLR1F, PRP4K, BRF2, PPP2CA, FEN1, CDC5L, TIMM29, CENATAC, RPS23, NAE1, NAT10, RPL7A, POP4, NDUFAF1, TAF7, HAUS2, DIS3, PDRG1, SNAPC3, MRGBP, EXOSC6, RBM8A, GEMIN2, TBC1D28, TMED10, CMPK1, DDX46, RRS1, CDC26, IGBP1, LRRC37B, PSMC6, TOMM40, MRPL33, RBM28, ZC3H8, EIF2S1, CA5A, EEF1B2, MEPCE, YKT6, TRMT5, SYS1, CHMP4B, TOR2A, FAU, PSMD12, NCAPG, POTEM, PPIA, GABPA, DCTN3, KIF4A, NOP9, RPL15, RPL4, DNAJA3, HNRNPL, TXNL4A, RARS2, MMS22L, MAD2L1BP, CFC1, RRP7A, HSPA9, GPN1, SYVN1, CNOT9, NOP56, TIMM10, CRCT1, KATNB1, ZNF676, IMP3, PPAN, PNO1, NAA50, ARMC7, RPL37, KANSL3, TEN1, STARD7, PPP1CB, UQCRH, RUVBL1, SEC61A1, TRIM48, RBM10, ACTL6A, UTP3, POLR2B, DDX55, PIP5K1A, INTS9, MRPS22, PSMD11, COPG1, CDC7, GEMIN5, DKC1, NUBP2, CDK1, POLR3K, TRAPPC3, GINS4, PYURF, ZBTB17, GGTLC2, RACK1, LCE2A, COX6C, EIF3A, MOB4, CCDC86, POLR2I, HAUS4, PSMA4, TBCE, CYP4F2, MRPS5, HSP90B1, GTF2H4, DCTN6, MCM5, NELFB, UTP14A, ARF4, NUTF2, ZNF91, MRPL38, CENPK, NCAPH, HMGCR, NDUFS5, THOC7, POLR2L, MRPL9, KCNJ12, RAD51C, WDR24, SETD2, PPWD1, SYF2, WDR12, RPP21, NXF1, TCOF1, CSTF1, CDAN1, POLR3A, BDP1, POLR1A, GINS2, PRMT5, PSMA5, MT1B, SMC1A, ATP6V1D, COXFA4, DDX28, MRTO4, SFSWAP, LIN54, RPS19BP1, PCBP1, XRCC2, HSPA5, MRPL54, MRPS28, GMPS, MYO1H, HTATSF1, ATP6AP1, UQCRC2, MT1H, TFRC, POLR2K, SARS2, NDE1, PRELID1, EXOSC3, TTI2, CHMP6, GTF2F2, USPL1, GMPPB, ATP6V1F, WARS2, CHCHD4, ARFRP1, INTS15, FSAF1, ZNF236, ZMAT5, UQCR11, TMA16, PMPCB, SRSF6, MRPL28, GAR1, CFDP1, EIF3M, ZC3H13, NASP, CFAP20, MDN1, MYC, LAMTOR2, MOCS3, EIF2B5, EDC4, TIMM13, TOP1, PDCD2, CDC6, SF3A2, YTHDC1, XPO1, POLR3F, RBX1, SNRPC, POLR2E, WDR82, CCT8, DONSON, CHORDC1, POMP, SMU1, IFITM2, VCL, CLK2, POLR3C, TSG101, EXOC4, NUP107, CRCP, TIMCC, SRCAP, NAA25, DHFR2, RPS8, WBP11, PUF60, MRPL57, TSLIG1, UQCC3, CAMLG, SNRPE, SRRT, RTCB, ZRSR2, RBBP8, RNF4, LYRM4, CENPE, NUP85, PRMT1, YPEL5, HNRNPM, GOSR2, BTF3, TPX2, SDHC, TAF13, SEC16A, DR1, FDX2, STIL, EXOSC7, FTSJ3, COIL, PRUNE1, LSM4, SNRNP200, LAS1L, CUL2, NRBP1, EXOSC5, SRP19, PISD, TUBA1B, EXOSC2, RMI1, POLA2
Column: 12864_2021_8129_MOESM1_ESM.xlsx-FiPer_Fixed-hgnc_id

Genes (1856): RPS21, HAUS1, CDK7, ANAPC10, FTSJ3, FAU, TEX10, USP7, HMGN2, RPL6, NUP85, DHX16, VMA12, RAD51, RPL9, SNRPE, TMA16, GON4L, NOL7, UBA2, NDUFS2, CNOT9, AQR, MBTPS1, NUP35, KRR1, EXOSC8, VPS52, YY1, PFDN6, RBBP4, GFPT1, PPIE, EIF4G1, CNN2, MYC, POLD1, CFL1, MRPS5, LSM7, PAFAH1B1, SMARCE1, CACTIN, DCTN5, RPTOR, NFYC, GINS2, CDK1, SFSWAP, SMARCB1, TAF1B, CCNL1, GPN1, SF1, RPL18A, UBE2I, DDX24, CCT5, NOC3L, PGK1, PRMT1, TP53RK, ZBTB17, ADAT3, ICE1, SUGT1, UQCR11, DUT, PFDN2, NFYB, HDAC3, SF3B1, RSL24D1, KIAA1143, NDUFB10, SUPT5H, MRPS25, SART3, SNAPC2, RFC2, SPC24, MRPS24, DDX46, HNRNPK, RASA4, NSL1, AFG3L2, RMP64, EXOC2, TAF10, RPS3, RIOK2, TFRC, CHCHD1, ALDOA, LIN52, NASP, VPS13D, INTS4, CENPE, ESF1, RRP12, HIRA, EFTUD2, MAGEA6, RRS1, EEF2, GPS1, RBM28, TLK2, TUBB, RPL35, TRAPPC11, HMGA1, IFNL2, TIMM9, COG4, BCL2L1, ZCCHC9, CSTF1, NOM1, SRPRA, GFER, MED26, CCT3, SERBP1, ACTB, MRGBP, AGAP5, OIP5, SBNO1, NDUFA2, MRPS35, COQ2, METTL16, CMPK1, SGF29, WDR55, WDR33, FAAP100, NUP88, TIMM44, RPL36AL, NOL9, ILF3, FARSA, PSMD14, PIP5K1A, TRAPPC8, DDX41, SF3B5, FXN, RPP30, PRRC2A, VPS16, PSMD3, POLR3H, NDUFAB1, SRSF2, YJU2B, FECH, SLC25A3, MRPS11, PFN1, RPS23, UBC, TSG101, NSF, ZNF492, EEF1A1, EIF5A, RBM10, PAXBP1, RPL36, RMI1, PYM1, NCBP1, SURF6, HMGCS1, PSMD11, TIMM8A, ELAC2, RPS29, CLP1, LSM5, NUP93, KLC2, RPL31, SLC25A5, SAE1, GUK1, JAZF1, MRPL39, LSG1, HAUS7, SKP2, C19orf53, BRIX1, NOP9, DHX8, NAA35, ZBTB11, BRCA2, FIP1L1, GTF2F2, TTF2, RPL7A, SMG7, MED31, PRDM10, POLR3C, PWP2, SOWAHC, GEMIN8, CRLS1, COG3, SF3B4, CCDC107, PPIL1, DDOST, DHX33, TADA2A, DDX5, NUDC, COPS6, LYRM4, SPOUT1, TSLIG1, NCAPH, PTPMT1, ATP6V1F, NOL12, COX6B1, COPE, USP18, SNRNP48, ACTR2, NME2, SNRPD1, COQ4, CENPK, PTPA, ZNF335, PGAM4, EP400, SUPV3L1, TXNL4B, HAUS5, GTF2A2, FPGS, POLR3A, VPS37A, UBE2L3, STX18, HSPA9, DPY19L2, TOX4, POTEG, XRCC6, DROSHA, CHMP5, INS, RPL37A, TMEM258, PPP1R12A, OPA1, NRDE2, INTS9, SPCS3, RPL36A, NUP54, ING3, POLR1C, PTCD3, SRPRB, VHL, MVK, ALG13, WDR3, RUVBL2, GRB2, CDCA5, TFAM, ELP2, MRPL32, SMC6, SKA3, WBP1, NOP56, TOMM40, UBE2M, PPIA, NSMCE3, DPF2, SRP19, GTF2B, PDCD2, URI1, NBAS, SPDYE1, STARD7, ZRSR2, ARPC4, ANAPC4, TTC1, PRPF38A, WDR82, NUDCD3, POLE2, GTF3C2, MAGOH, LST1, TSPYL5, RPL23A, GAR1, CDC27, HIGD2A, UQCC3, CTDNEP1, TRAPPC4, RBM25, SMG5, METTL3, RPS11, RPE, SYMPK, ZNHIT6, NDUFB4, INHBE, PLA2G10, DDX21, BARD1, HTATSF1, TSEN2, SAP18, ISCU, FDPS, NUS1, TRMT112, EWSR1, TMED2, NPAT, ZCRB1, OGT, PABPN1, UQCRFS1, OSGEP, IFITM3, ERH, PPP1CB, CHEK1, LSM6, MRPL28, SMU1, MIS18A, DGCR8, EXOSC2, ACTR10, MED22, ZC3H3, MED20, CYCS, RPL38, YBX1, PI4KA, METTL17, TLN1, RPN1, EIF2S2, TUBGCP5, ACTG1, PSMA6, USP10, CHD4, SNRNP25, RNPS1, ARL2, SEC61A1, DDX1, KDM8, MED8, EIF2B3, MED9, TBCC, EMC4, IPO13, EXOSC1, RPP14, NDUFA8, RPAP3, BNIP1, PSMA3, MYO1H, PDCD7, POLR2D, BANF1, TRA2B, NKAP, MCMBP, SON, LCE5A, RRP1, ERCC3, NOP16, CAMLG, SMC2, GNB1L, ATP23, PTMA, MT1A, SFPQ, TBCA, TOMM22, MOCS3, GEMIN6, USP36, RCC1, RANBP2, IK, COX5A, MAD2L1BP, POP4, OSBP, HSPD1, CTR9, HMGCR, MRPL12, VPS18, NPIPA5, QRSL1, SHQ1, PSMD8, MBTD1, NIP7, LETM1, MOB4, VPS41, TUBGCP6, INTS15, CRCP, PPP4C, NFRKB, NOC2L, RPLP2, LSM11, DNTTIP2, ATP1A1, RELA, AHCTF1, SRSF7, SMG8, EIF3L, TARDBP, RPS25, FBLIM1, KIF14, KLHL11, GRPEL1, TNPO3, EIF3M, NAA20, NUP58, CDC5L, ELP3, MRPL14, CCT4, DICER1, SNIP1, RCL1, MRPS10, RBM48, WDR46, DDX47, DIMT1, POM121C, NPLOC4, PLRG1, PSMC2, ZC3H13, MRPL55, FAM32A, TTC27, URB1, PHB2, PSMA1, ZBTB35, AQP7, ZNF574, MFN2, CUL3, POLR2L, RNF113A, CCAR1, CDC20, RPL18, PNO1, XRN1, UBE2C, MRPL38, NAT10, FEN1, PPP1R7, POLR1F, IFNA21, PCYT1A, PRELID3B, SRP72, ATP6V0B, GTF2A1, ZNF141, LCE2A, BAK1, UTP6, COX7B, RBBP6, CTDP1, INTS8, CCNA2, COA5, BAP1, YEATS4, GAPDH, RSRC2, CHMP4B, ZNHIT2, AURKAIP1, NUP155, PAK1IP1, SNW1, DR1, MRPL41, UNC50, MED21, AATF, SKP1, SEC16A, NOL11, MRPL21, TRRAP, MED17, DHX15, EFL1, FDXR, SYF2, GEMIN2, CDC25A, MEAF6, PSMC4, RPL5, RBBP8, SYVN1, XRCC2, COG6, CDC7, DHPS, EXOSC9, CCT6A, AURKA, UTP23, KCNJ12, ATP6V1B2, SNRPA1, ERCC2, PSMC6, SRFBP1, ARFRP1, GTF2H3, CIAO1, DNMT1, HUWE1, CHCHD4, SUDS3, SNRPF, NDE1, NFKBIE, CHCHD2, PYURF, ATP6V1D, INO80, TAF1C, CIAPIN1, SVBP, SF3A3, RPP38, TPR, CENPC, HNRNPH1, GNL3L, TRNT1, HOXC10, EIF2B1, FBL, THOC7, DNAJA3, NOPCHAP1, ALYREF, PPP2CA, UROD, RPL27, PMPCB, EXOC1, RPL7L1, HAPLN2, LAMTOR2, UBR5, RAD21, NDUFB7, UBA52, CLNS1A, MASTL, DNAJC9, POLR1B, TAF5, TXN, PIK3R4, RPL26, TPRKB, MRPL57, GINS4, TBCD, PPP1R2, RPA3, RAD51C, RRP7A, WDR18, PPRC1, GTF3C4, DBF4, TAF1A, DHFR2, UBQLN4, POLR1H, ATP2A2, BCAS2, NUP133, DCTN1, DHX37, YARS2, TIMM10, LRRC37A3, UTP20, ATP6V1C1, MAD2L2, MRPS28, NSUN4, NOP58, MT1B, UTP4, PSMG3, MRPS2, TAF13, DAP3, ZMAT5, PRPF6, ANAPC1, PPP4R2, PNISR, RPL10A, PCNA, MED4, POLR3K, PPWD1, PTPN23, NUP62, PRC1, YJEFN3, NOP2, ANAPC2, PPP1CA, CDC42, PHAX, DBR1, WDR83, COPB2, COASY, POLR2E, PSMB3, RFT1, PUF60, NGDN, GTF2E1, RPL19, PNKP, PNN, RNF123, EXOC4, NOL6, ALG14, RPL24, DTYMK, RANGAP1, BOP1, SNAPIN, EAPP, MRTO4, LSM2, TXNL4A, DNM2, EEF1G, RPL22, PPP1R14B, RBX1, TBC1D28, RPL13A, RPS8, MCM4, DHDDS, TIMM22, RPLP0, PRAC1, SMAGP, UBR4, RTTN, VPS28, DDX10, HEATR1, KTI12, TUBG2, EIF2B5, RPS2, WDR74, RNMT, CINP, POGZ, CDC26, GTF3C5, RPS24, SCG5, INTS7, KDM2A, ORC5, CDAN1, RPL30, MTOR, SDHD, EIF3J, SLC25A10, PHF5A, TCERG1, NOC4L, SRRM1, ZNF207, CPSF3, THOC2, UQCRC2, PDCD5, EXOSC5, BRF2, PNPT1, TFDP1, WDR43, TELO2, RRM1, NOP10, SMC4, ATP6AP2, E4F1, FSAF1, IMP3, HNRNPL, SSRP1, USP37, SARNP, RFC3, PRPF38B, PSMB7, PRP4K, PPP6C, PGS1, CDC37, COX5B, DHX9, PSMA5, TOMM20, PRKRIP1, EMC1, DDX55, HSPA8, XPO5, GBF1, TAF1D, PEF1, PPIL4, NUMA1, SS18L2, KIF18A, MAD2L1, RRP15, DDX11, SSU72, SIN3A, MIS12, SEC61B, STIL, KMT5A, NAA10, NOB1, RNF4, RBM8A, CHMP6, WDR70, TFIP11, RPL37, GABPA, PGGT1B, RPP21, MRPL4, NAA50, ANLN, POLR3E, CPSF4, MRPL10, LENG8, MRPS7, CDC16, NPM1, MRPL33, RAN, PSMG2, CDC42SE1, LAMTOR3, RPS6, XPO1, HRK, MCM6, BACC1, SMNDC1, GPN3, ABT1, MRPL45, NCAPG, SKIC8, LRRC37B, SNRNP70, NELFCD, RTCB, TAF6, KIF4A, DHX36, RPL14, PRIM1, NDUFB9, HINFP, KPNB1, ZPR1, PSMA2, EXOC5, MRPL16, EIF2B2, VPS72, EMC7, TRMT5, CHAF1A, NDUFS5, DDX39B, TTI2, ZNF236, DPAGT1, NUP160, DNM1L, BYSL, SMARCA5, BRF1, CHMP7, TSR2, DDX51, TAMM41, POLR1G, PRUNE1, MAX, DYNLRB1, PMF1, HSPE1, AKIRIN2, GTF2E2, NUBP2, DDX49, DDX18, RUVBL1, CCDC174, TIMELESS, HYOU1, TPT1, DCLRE1B, EEF2KMT, INO80B, CWF19L2, TTK, ZFC3H1, POTEI, RABGGTA, VPS33A, NDUFC2, RAB1B, NCBP2, PSMD12, LUC7L3, CCT7, COX17, TMEM183A, RBMX, CCDC137, JMJD6, GLE1, PAM16, FAM229A, SRRT, SEH1L, MED29, BUD13, STAT5A, DDX23, DDX54, SNUPN, TAF1, HGS, ELP5, SBDS, MRPL50, SCAP, NDUFA13, HSCB, CDK9, NELFA, AIRIM, TICRR, RPL8, UBE2N, MZT1, PDCD11, NUDT21, TMED10, EIF3H, SNAPC5, KRT86, SOD1, NAPA, HSF1, CFAP20, URB2, KNL1, CSNK2B, CHTF8, EXOSC4, TOP3A, ATP6V0C, TONSL, CNOT3, PSMC1, PRPF3, SNRNP200, RHEB, PRPF19, ROMO1, SPC25, PAF1, ZNHIT3, LAMTOR4, CDC73, NOP14, COPS4, RPS18, SAMM50, COXFA4, IPO9, GGPS1, SASS6, SRP68, EXOSC10, ACIN1, PRKRA, SMG1, XRN2, CTU1, NUP153, BCLAF1, TIMCC, DIS3, POLR2F, NMT1, MNAT1, ORC4, WDR77, ABCE1, PPP2R3C, RRP9, DYNC1I2, NUP50, SMC5, TUBGCP2, CKAP5, DCTN4, CENPA, NIFK, PPA1, SPATA31A6, SLC39A7, RPL27A, SDHAF2, SLC16A5, RPL28, CSNK1A1, MDN1, OTOP1, TTF1, EIF1AX, PRPF4, CENPN, DONSON, WAC, TOP2A, PRPF40A, MRPL53, DRAP1, PHB1, TBP, MRPS27, SUPT4H1, KANSL2, MEPCE, CCND1, ANAPC15, CLEC18C, CCT2, XAB2, MRPS22, DTL, MRPS16, CDK12, HS6ST1, PSMD1, PGD, METTL1, BUB3, ZNF407, CADM4, MRPL34, PES1, LRPPRC, UBE2D3, SENP6, INTS2, NBPF3, USE1, NFATC2IP, CENPT, RPAP2, CDK2, VCP, SPDL1, YRDC, CTAGE9, ISY1, EIF3D, USP39, NHP2, CNOT1, GINS3, FOXD4, CENPM, DNAJC11, RPA1, PRAMEF18, BRD4, SPRR2G, ORC6, THOC3, DOHH, ELP6, HJURP, SCFD1, EIF5, GOT2, KIF23, MTBP, C9orf78, INCENP, UBA5, EIF6, DKC1, PPP1R8, RBBP5, RPL21, PRELID1, TTI1, RPL7, UBB, CCNK, COPA, POLR2I, PPP1R11, MRPL24, AHCY, COPS3, COX11, RCOR1, THAP11, DSN1, UTP3, MLST8, BORA, RNF8, NUCLEOLIN, DHFR, DDB1, HAUS2, SSBP3, SRSF1, CDC6, MIS18BP1, PSMB1, SRSF6, STRAP, UBAP1, CIT, MMS19, SNRPG, ALG11, GMPS, MCM3AP, ATRIP, SUMO2, MRPL49, TRAPPC5, NAF1, FAAP20, PRPF8, KANSL3, SPRTN, CYP4F2, PLK4, MVD, RBM17, EIF3B, PCF11, SUGP1, TCP1, ACO2, ABCF1, BTF3, RCC1L, YEATS2, CSE1L, NUP98, EHMT2, ARGLU1, NAE1, GSDMA, NDUFB3, MCM7, NDOR1, GEMIN5, LAS1L, MED7, DAD1, TAF7, NAA25, NUTF2, IMPDH2, NUP205, ZNF85, PARS2, ARMC7, POLR2G, POU5F1B, GNL3, EIF1, ACTR6, PTTG1, SKA1, DUXA, YPEL5, GOSR2, PDAP1, PSMG4, TRIAP1, CD8B, DPH3, ECD, METAP2, MRPL18, SMC3, NDUFS8, NUP214, SNRPD2, FBXO5, CFDP1, THAP1, LTV1, EIF4A3, SRP9, TSR1, DYNC1H1, AP2S1, MRPL54, PRPF31, ZNF676, CLSPN, HNRNPM, BIRC5, POLR2H, CACNB3, GSPT1, RPAP1, RPS15A, RBM22, HAUS6, MED28, NCAPD2, CHORDC1, SNRPC, WARS2, MRPL9, PCBP2, MAT2A, MED1, TRAIP, RPA2, PPP2R1A, ABCB7, IPO11, PCBP1, SRSF11, PCID2, TUBA1B, WBP11, GTF3C3, HAUS8, POLR3B, RBM39, DDX28, LSM10, USP9X, ZNF468, RNF20, COIL, RNGTT, ZNF730, KAT5, DNAJC8, FARSB, ATP6V1G1, CTPS1, CCNH, MRPS23, SRP14, LILRA6, ACTR3, SNRNP40, IARS2, RAC1, SUPT16H, GEMIN7, ATXN10, RABL2A, NOL8, SRCAP, EIF2B4, METTL14, OSTC, SYS1, ARCN1, NCAPG2, GTF2H1, NUBP1, RPS14, VPS35, NLE1, CMTR1, POLR2C, STX5, TIPIN, GTF2H4, VPS25, GABPB1, CRKL, EXOSC7, DNAJA1, CTU2, PSMB2, CPSF2, UQCRQ, ADSL, TSEN34, RAD17, UTP14A, RTEL1, HAMP, COX6A1, KIN, RFC4, GTF3C1, SPRYD4, NSA2, ATP6V1E1, MRPS34, TRIM37, DCTN6, OXA1L, PLK1, PPAN, MED27, PSMD13, PMPCA, TUBA3D, ETF1, YPEL1, COX7C, DYNLL1, RPAIN, NEDD8, SNAPC3, IPO7, EIF3G, TTC4, RPL15, TLCD1, SPAG5, ACLY, PPP1R15B, TNNT2, RBMXL1, TERF1, NRBP1, GNL2, CXCL2, PFDN1, PREB, SEC13, NUF2, PKMYT1, MAP1LC3B, EIF3I, PISD, LENG1, ZNF559, BANP, GTF2H2C, ALG1, MANF, CYC1, WDR24, MED12, PSMC5, HAUS3, EMC3, SF3B2, TPX2, BRD8, FDX2, CCDC86, UQCRH, MED18, RPS9, COG1, MCL1, TAF12, GTF2H2, PPP1R10, SNRPD3, MCM10, RPL35A, SETD2, NRF1, VARS2, MED30, WDR12, COX6C, POLR1A, C18orf21, CSTF3, MT1E, AURKB, RPF2, RPS19, TAF2, DDX6, MT1H, SNU13, MRPL36, SRSF3, NISCH, SPCS2, ORC3, RPP40, KANSL1, CCT8, WEE1, TCOF1, MRPL35, ATP6V0D1, TAF8, NEDD1, CNIH4, RPS12, RBMX2, POP5, CHERP, RFC1, RPS19BP1, ATP6V1H, POLR2K, TOR2A, RPS5, EIF4G2, KCMF1, NDC80, ACTL6A, NELFB, CEP192, POLR3F, RPL12, RSL1D1, CRIPTO, MYBBP1A, RPS4X, TIMM23, CDC40, COPZ1, EIF4B, TUBGCP4, RPL13, SLC39A10, WDR5, SF3A1, COPS2, UBL5, SNRNP35, CCDC59, ELL, POMP, EIF1AD, PELP1, RPS13, HSP90B1, AK6, MMS22L, ZNHIT1, GAK, WDR1, MBTPS2, TIMM29, INTS3, ATR, PIK3C3, NAPG, WDR7, POLR2B, METAP1, SAP130, MED6, ZNF687, TARS2, INTS5, ACTR1A, PTPN11, CDC45, POLE, TUBGCP3, MRPS14, GRWD1, CAPZB, MTPAP, TOP1, CA5A, NOL10, CDC23, SKA2, UPF2, ZNF91, DDX59, CLASRP, CWC25, DNLZ, EBNA1BP2, EIF2S3, SCYL1, NUP43, KATNB1, NMD3, POLA1, NOLC1, BDP1, SGO1, CHMP2A, WDR36, VMP1, ARF4, TANGO6, OLFML3, XRCC5, ANAPC5, TSEN54, NDUFA11, MRPS18B, KAT8, GPN2, WDR75, USP17L5, NHLRC2, PSMD7, UBTF, LSM4, UBA3, TGS1, GTF3A, GCN1, SCD, USPL1, CCDC43, CHAF1B, AP2M1, HNRNPU, TBL3, NCAPD3, NFS1, GGTLC1, EIF3A, UTP11, NDC1, SARS2, COA7, NUFIP1, YTHDC1, WNK1, VPS54, SMG6, URM1, SLC35B1, TCF7, SDAD1, SLC4A5, VBP1, TUBG1, CDC123, AGAP6, KRABD5, RAE1, MRPS6, TRMT10C, PSMD4, ATP6V1A, RABGGTB, ZNF780B, MRPL37, GPKOW, PDRG1, RPN2, PC, VCL, RPS20, RACK1, EIF3E, SLBP, UTP15, TRPM7, TBCB, CHMP3, DENR, RAD51D, XRCC3, LIN54, CUL1, POLD2, UPF1, HCFC1, RPS27A, SLC9B1, MFAP1, DCTN2, RIOK1, MTG2, POLA2, VDAC1, ANAPC11, NVL, SEC63, MED11, CCNB1, PPY, POP7, RARS2, DCTN3, MST1, ADAM11, EXOC8, GTF2F1, RNPC3, NUP107, ORC1, BRCA1, SRF, ALG2, PELO, U2AF2, INTS12, CFC1, INTS6, MCM5, ATF4, MSTO1, DDX27, CELSR2, DDX3X, RPS7, MRPS12, HSPA5, GMPPB, MRPL19, PABPC1, RHOQ, KRT8, PPAT, PSMB5, SUPT6H, IFITM2, SRBD1, GGTLC2, BUB1B, PSMB4, SMC1A, PGAM1, TRIM48, AFG2B, ESPL1, CTCF, SETD1A, USP5, EXOC3, CWC22, CENATAC, CENPL, POTEM, ZNF593, NDUFAF8, SNF8, HNRNPC, LRR1, KIF11, TPI1, IGBP1, RPL4, DDX42, ZWINT, RPS16, CEP97, TINF2, HAP1, CRCT1, GJA3, PSMC3, RPSA, PSME1, GINS1, PKM, RPL34, PSMA4, CENPI, RPL17, RPS15, UBA1, COPB1, LCE1A, PPIL2, RPL23, MED14, ACTR8, EDC4, EIF2S1, TIMM13, RBM14, ATP6AP1, PRPF39, SAP30BP, THOC1, RPLP1, PFDN5, EXOSC3, ISCA2, RPL3, UXT, PDPK1, REV3L, FNTA, ARPC2, SLU7, CDIPT, MCM2, THG1L, PSMD2, MLX, RPF1, MKRN1, SRP54, VMA22, UQCRC1, DNAJC17, BUB1, NACA, SF3B3, ARPC3, GFM1, C1QBP, BUD31, MCM3, EXOSC6, EEF1B2, CPSF1, RPL10, PWP1, HAUS4, TFB2M, TSFM, LCE1E, GLRX5, DDX56, CEP131, COPS5, CRNKL1, EIF4E, COPS8, YKT6, NDUFAF1, RPL32, SACM1L, POLRMT, RPS10, MARS2, VTI1B, SDHC, MPHOSPH10, PPIAL4G, POP1, CLK2, SART1, UBE2Z, HYPK, CLTC, RINT1, THOC5, RFC5, LCE2B, MRPL58, CUL2, RAD9A, INTS1, CEBPZ, TRAPPC3, COG2, ATL2, SNRNP27, BMS1, AAMP, PRMT5, UTP18, CTNNBL1, CENPW, WTAP, LSM3, GPR61, SLC7A6OS, MAK16, SMR3B, PYROXD1, CDT1, KIF20A, TMA7, GTPBP4, WDHD1, NSMCE1, DHX38, RNF168, WDR25, SSB, GEMIN4, NAA15, EIF4A1, SNRPB, AFG2A, PHF12, ZMAT2, SF3A2, CXXC1, BPTF, POLD3, DDX52, ZC3H18, NXF1, DMAP1, RTF1, TEN1, MRPS21, MRPL43, MRPL27, SDE2, PSMB6, ELP4, ECT2, LONP1, SRSF10, TOPBP1, ZC3H8, USP8, U2SURP, EIF3F, ANKLE2, PSMA7, TACC3, FNBP4, VPS51, ISG20L2, MCRS1, RPL11, PSMD6, SPTLC1, ILF2, PA2G4, DDX20, RBM42, NELFE, AARS2, DDN, CAP1, ZRANB2, NDUFV1, DNAAF10, TRAPPC1, SNAPC4, RPS28, IMP4, ARIH1, RACGAP1, SNAPC1, ZNF830, RBM19, NCAPH2, THOC6, CDCA8, RRN3, RNF40, TUBA1C, FNTB, CPSF6, BCCIP, SEC61G, POLR1E, TEFM, PRCC, MRPS18A, PRPF18, COPG1, FCF1, CHTOP, LCE3A, TUT1, COG8
Column: 12864_2021_8129_MOESM1_ESM.xlsx-FiPer_Fixed-ensemble_id

Paper: PMC8597285 (part 7 of 11)
